Paper: PMC7080763
Source: Rummagene, which extracts columns of genes from supplementary tables. Genes are given as human symbols even where the study used another organism, and not in the table's order.

Column: 41598_2020_Article_59694.nxml--gene_symbol
Caption: became apparent that many play a role in endocytosis and intracellular retrograde trafficking of Stx2**1**  Selected target genes of ACHN and Caki-2 cells and their biological rolegenes with higher expression in ACHN cells and a known role in Stx traffickingATP6V0A1, ATP6V0D1, and APT6V1G1BICD1BNIP1COG3/SEC34DYNLL1GOLGA1/golgin-97GOSR1/GS28STX5TBC1D17VAMP2VPS11genes with higher expression in Caki-2 cells and a known role in Stx traffickingARL1BICD2RAB11Agenes with higher expression in ACHN cells and an unknown role in Stx traffickingDCTN4DENND5A/RAB6IP1NEDD4NEDD4LRAB5ARAB9ARABGEF1/rabex-5TRAPPC6BTSG101USE1other genes analysed with a known role in Stx traffickingBET1L/GS15NBAS/NAGRAB6AVTI1AYKT6other genes analysed with an unknown role in Stx traffickingBET1COPB2GOSR2/GS27SEC22BSTX18
Genes (25): ARL1, BET1, BICD1, BICD2, BNIP1, COPB2, DCTN4, DYNLL1, NEDD4, NEDD4L, RAB11A, RAB5A, RAB6A, RAB9A, SEC22B, STX18, STX5, TBC1D17, TRAPPC6B, TSG101, USE1, VAMP2, VPS11, VTI1A, YKT6
